Paper: PMC7333309
Source: Rummagene, which extracts columns of genes from supplementary tables. Genes are given as human symbols even where the study used another organism, and not in the table's order.

Column: 12920_2020_Article_749.nxml--Genes
Caption: see a slightly different pattern than what we saw in the HER2 targets (Table **3**)  The differential expression analysis for the genes that are downstream targets of the ER pathway with the trimethylation mark status shown for the four cell lines used in this studyESR1TTLL4CA12GATA3IDETIMM17BRAB11ATFF3CYB561ST3GAL6FBP1LIN7ASOX13KIAA1279C10orf116TGFB3HIF1ANANXA9PCBP2
Genes (19): ADIRF ANXA9 CA12 CYB561 ESR1 FBP1 GATA3 HIF1AN IDE KIFBP LIN7A PCBP2 RAB11A SOX13 ST3GAL6 TFF3 TGFB3 TIMM17B TTLL4

Column: 12920_2020_749_MOESM4_ESM.xlsx-Sheet1-Unnamed_0
Caption: We found three genes within the HER pathway (Supplementary Table **4**)  Additional file 4: Supplementary Table 4. The list of genes in the HER pathway according to KEGG, with their histone trimethylation status and corresponding gene expression
Genes (61): ABL1 ABL2 ARAF AREG BAD BRAF BTC CBL CBLB CDKN1A CDKN1B CRK EGF EGFR EIF4EBP1 ELK1 ERBB2 ERBB3 ERBB4 EREG GAB1 GRB2 GSK3B HBEGF HRAS JUN KRAS MAP2K1 MAP2K2 MAP2K4 MAP2K7 MTOR MYC NCK1 NCK2 NRAS NRG1 NRG2 NRG3 NRG4 PAK1 PAK2 PAK3 PAK4 PAK5 PAK6 PLCG1 PLCG2 PRKCA PRKCB PRKCG PTK2 RAF1 SHC1 SHC2 SHC3 SHC4 SRC STAT5A STAT5B TGFA

Column: 12920_2020_749_MOESM5_ESM.xlsx-Sheet1-Unnamed_0
Caption: pathway (Supplementary Table 4) that appear differentially marked between HER2+/ER+ and HER2+/ER- cells lines: PAK**5**  Additional file 5: Supplementary Table 5. The list of genes in the Estrogen Signaling pathway according to KEGG, with their histone trimethylation status and corresponding gene expression (in FPKM)
Genes (62): ADCY1 ADCY2 ADCY3 ADCY4 ADCY5 ADCY6 ADCY7 ADCY8 ADCY9 ATF2 ATF4 ATF6B BCL2 CREB1 CREB3 CREB5 CTSD EBAG9 EGFR ESR1 ESR2 FOS GNAQ GNAS GPER1 GRB2 GRM1 HBEGF HRAS ITPR1 ITPR2 ITPR3 JUN KCNJ3 KCNJ5 KCNJ6 KCNJ9 KRAS KRT1 MAP2K1 MAP2K2 MMP2 MMP9 NCOA1 NCOA2 NCOA3 NOS3 NRAS OPRM1 PGR POMC PRKCD RAF1 RARA SHC1 SHC2 SHC3 SHC4 SP1 SRC TFF1 TGFA

Column: 12920_2020_749_MOESM7_ESM.xlsx-Sheet1-Genes
Caption: hypoxia was associated with metastasis in ovarian cancer through interactions with histone lysine methyltransferases [4**7**]  Additional file 7: Supplementary Table 7. The complete differential expression analysis of genes downstream of the HER2 pathway, comparing the ER+ with the ER- HER2+ patients in the TCGA data, with the corresponding bivalent promoter status found in our 4 cell lines
Genes (106): ACADVL ACSF2 ALAS1 ATG2A BCL11A BDKRB2 BLTP2 CATSPERB CDR2L CEACAM7 CLN3 COL15A1 COL9A2 CPD CRAT CRTAM DDIT4 DEPDC5 DEPP1 DHRS3 DLGAP4 DSC2 DUSP4 EGFR EGR1 ELF3 ERAL1 ERBB2 FAM222B FASN FOXF1 FOXO1 GGA1 GGT1 GPR137 GRB7 HACL2 HDAC11 HK2 HLA-DOB HNRNPL IER2 INPP5D IRF8 ITPKC JUN KLF5 KLHL24 KMO KRT15 KRT7 LDLR LY75 MAB21L4 MACROD1 MAFF MB MCTP2 MED1 MED15 MICALL2 MNT MSMB NDRG1 NPR3 NR1H2 NXF3 PADI2 PIH1D1 PKD1 PLPP3 PRKACB PRSS22 PRSS8 PTPRF PXDN RBM15B RNF123 RPL19 RPS6KA5 SLC8B1 SNED1 SPAG5 SPRY1 SPRY4 ST6GAL1 STARD3 SUPT6H SYT17 TES TGIF1 TJP3 TMPRSS2 TNFRSF11B TRAF4 TRIB1 TRIM38 TRIM62 TRPM4 UBOX5 VLDLR WSB1 YEATS2 ZFP36L1 ZMYM2 ZSCAN2

Column: 12920_2020_749_MOESM6_ESM.xlsx-ER_BV-Gene_epxr-Unnamed_0
Caption: ER−/HER2- cell lines (HBEGF p-value = 3.74 × 10− 2 and SHC4 p-value = 4.4**6**)  Additional file 6: Supplementary Table 6. The combined list of genes for the HER and Estrogen signaling pathways according to KEGG, with their corresponding histone trimethylation status and GRO-seq values in FPKM
Genes (107): ABL1 ABL2 ADCY1 ADCY2 ADCY3 ADCY4 ADCY5 ADCY6 ADCY7 ADCY8 ADCY9 ARAF AREG ATF2 ATF4 ATF6B BAD BCL2 BRAF BTC CBL CBLB CDKN1A CDKN1B CREB1 CREB3 CREB5 CRK CTSD EBAG9 EGF EGFR EIF4EBP1 ELK1 ERBB2 ERBB3 ERBB4 EREG ESR1 ESR2 FOS GAB1 GNAQ GNAS GPER1 GRB2 GRM1 GSK3B HBEGF HRAS ITPR1 ITPR2 ITPR3 JUN KCNJ3 KCNJ5 KCNJ6 KCNJ9 KRAS KRT1 MAP2K1 MAP2K2 MAP2K4 MAP2K7 MMP2 MMP9 MTOR MYC NCK1 NCK2 NCOA1 NCOA2 NCOA3 NOS3 NRAS NRG1 NRG2 NRG3 NRG4 OPRM1 PAK1 PAK2 PAK3 PAK4 PAK5 PAK6 PGR PLCG1 PLCG2 POMC PRKCA PRKCB PRKCD PRKCG PTK2 RAF1 RARA SHC1 SHC2 SHC3 SHC4 SP1 SRC STAT5A STAT5B TFF1 TGFA

Column: 12920_2020_749_MOESM8_ESM.xlsx-Sheet1-Genes; 12920_2020_749_MOESM3_ESM.xlsx-S3_BC_pathway_signatures-ER_Genes
Caption: In breast cancer, HIF1AN expression has been shown to be elevated in metastatic cases [4**8**]  Additional file 8: Supplementary Table 8. The complete differential expression analysis of genes downstream of the estrogen signaling pathway, comparing the ER+ with the ER- HER2+ patients in the TCGA data, with the corresponding bivalent promoter status found in our 4 cell lines
Genes (41): ACOT2 ADIRF ANXA9 AR C14orf132 CA12 CYB561 DALRD3 DCXR EPN3 ESR1 FBP1 FOXA1 FRAT1 GATA3 GPD1L HIF1AN IDE KIFBP LIN7A MAGED2 MLPH PCBP2 PFDN5 RAB11A RHOB ROGDI RSAD1 SLC1A4 SLC35A1 SNX2 SOX13 SPDEF SSH3 ST3GAL6 ST6GALNAC2 TFF3 TGFB3 TIMM17B TOB1 TTLL4

Column: 12920_2020_749_MOESM3_ESM.xlsx-S3_BC_pathway_signatures-HER2_Genes
Caption: patient tumours, RNA-seq data was downloaded from both TCGA. For TCGA, the package TCGAbiolinks [**3**]  Additional file 3: Supplementary Table 3. The genes identified in a previous study as markers for regulation in the ER and HER2 pathways
Genes (107): ACADVL ACSF2 ALAS1 ATG2A BCL11A BDKRB2 BLTP2 CATSPERB CDR2L CEACAM7 CLN3 COL15A1 COL9A2 CPD CRAT CRTAM DDIT4 DEPDC5 DEPP1 DHRS3 DLGAP4 DSC2 DUSP4 EGFR EGR1 ELF3 ERAL1 ERBB2 FAM222B FASN FOXF1 FOXO1 GGA1 GGT1 GPR137 GRB7 HACL2 HDAC11 HK2 HLA-DOB HNRNPL IER2 INPP5D IRF8 ITPKC JUN KLF5 KLHL24 KMO KRT15 KRT7 LDLR LY75 MAB21L4 MACROD1 MAFF MB MCTP2 MED1 MED15 MICALL2 MNT MSMB NDRG1 NPR3 NR1H2 NXF3 PADI2 PIH1D1 PKD1 PLPP3 PRKACB PRSS22 PRSS8 PTPRF PXDN RBM15B RNF123 RPL19 RPS6KA5 SLC8B1 SNED1 SPAG5 SPRY1 SPRY4 ST6GAL1 STARD3 SUPT6H SYN2 SYT17 TES TGIF1 TJP3 TMPRSS2 TNFRSF11B TRAF4 TRIB1 TRIM38 TRIM62 TRPM4 UBOX5 VLDLR WSB1 YEATS2 ZFP36L1 ZMYM2 ZSCAN2
